Paper: PMC10932448
Source: Rummagene, which extracts columns of genes from supplementary tables. Genes are given as human symbols even where the study used another organism, and not in the table's order.

Column: ijms-25-02801.nxml-Table_3-Marker
Genes (6): CD14 CD4 CD8A FUT4 NCAM1 PTPRC
